Paper: PMC11771284
Gene lists read by software from the paper's tables and supplementary files (Rummagene). Names were converted to human gene symbols, whatever the organism studied; row order is not kept.

Column: NIHMS2046390-supplement-1.xlsx-Males-Gene
Genes (123): ECEL1, FRMPD1, RNF227, ARHGAP12, MAG, LRRC8B, DDAH1, CAMKK2, ANKRD34B, SLC6A11, KCTD4, NEFH, PLP1, NRIP2, STRN4, SLC8A1, NEUROD2, DDX25, NRGN, SORBS2, MINAR1, KALRN, MT-ND1, SNCG, VWC2L, PEG3, NR1D1, RET, GPLD1, RALYL, HTR7, ESRRG, MMP15, SCN4B, C1QL4, LIN7C, NELL2, MT-ND2, SOX6, STK32B, SFRP5, ELFN1, ANK1, KCNJ5, FAM131A, KCNV1, TRPC5, ADGRL2, NAP1L5, NECAB2, PATJ, MT-ND4, LHFPL3, DUSP14, GNG4, ZIC1, SHISAL1, ST8SIA1, ENPP2, AMIGO2, LRIG1, MLIP, RASGEF1B, KCNH2, INKA2, STEAP2, MOBP, MT-ND5, RNF112, KLHDC8A, LANCL3, ELAVL2, ATP1A1, SPARC, MCF2, TRH, ARHGAP15, LAMP5, CLDN11, RGS4, NRIP3, AKAP12, NTS, ANKFN1, SLC35G2, STAC, MBP, RXFP3, ETNPPL, CAMKK1, ITIH3, LIMK1, NPY, RBFOX3, SYNPO, IGFBP6, PRRT1, COPRS, PTCH1, HLF, RASGEF1C, DMTN, GLUD1, NRP2, ACSS2, SV2B, UBXN2A, ARL10, TRPM3, OSBP2, BCAT1, CD83, FSTL5, MEF2C, HCRTR2, MPPED1, CDC25B, HTR1A, CHRM2, MAL, SEPTIN5, SOX12, NGFR

Column: NIHMS2046390-supplement-1.xlsx-Females-Gene
Genes (78): FEZF2, BCAS1, MAL, RAPGEF4, CNP, NR4A2, SPON1, SGK1, FOXP2, ACSS2, CCP110, SEC14L5, KIF5A, SULF1, NDRG1, FRZB, STUM, TMCC3, CCN2, CRYAB, GRIN2B, GRIK3, ANLN, PRKCD, TLE4, PLP1, QDPR, PLEKHB1, NRN1, UNC13C, C4B, BTBD3, HS3ST4, SCUBE1, THBS4, LHX9, CUX2, PLEKHH1, MOBP, RPRM, ERMN, PRSS12, CNTN2, DDIT4L, TSPAN2, MBP, TMEM278, SEMA5A, ADAMTS4, GJC3, MOG, PIRT, FA2H, MYRF, ATP1A1, CARHSP1, EFNB3, COL6A1, CAMK2A, SEPTIN4, GATM, MAG, NPTXR, DRD1, ADORA2A, SLC12A2, FTH1, LPAR1, KCNV1, CPLX3, CPNE4, PRR18, PDE1A, VXN, PIP5K1C, PHLDB1, GPR37, FABP7
